Paper: PMC12887790
Source: Rummagene, which extracts columns of genes from supplementary tables. Genes are given as human symbols even where the study used another organism, and not in the table's order.

Column: BLOODA_ADV-2024-015191-mmc1.pdf-1-Genomic_Region
Genes (16): IL1RAP OSBPL5 PTPN2 ADGRF4 ITSN1 MACROD2 CDIN1 NAA11 STAG2 EFNA5 ATF6 DENND1B DROSHA ANAPC10 ANXA3 ARL6IP6
